Gene lists read by software from the paper's tables and supplementary files (Rummagene). Names were converted to human gene symbols, whatever the organism studied; row order is not kept.

Genes (53): APOL2, APOL6, B2M, BATF2, BST2, CMPK2, CTSD, DDX60, DTX3L, EPSTI1, ETV7, GBP2, HELZ2, HERC6, HLA-A, HLA-B, HLA-C, HLA-E, HLA-F, HLA-G, IFI27, IFI35, IFI44, IFI44L, IFI6, IFIH1, IFIT1, IFIT2, IFIT3, IFIT5, IRF7, ISG15, MVP, MX1, OAS1, OAS2, OAS3, OASL, PARP12, PARP14, PARP9, PSMB8, PSMB9, RIGI, RSAD2, RTP4, SP100, STAT1, TAP1, TAP2, TAPBP, TRIM69, UBE2L6
Column: 13062_2025_598_MOESM2_ESM.xlsx-Table_S7_cluster_genes_PanCan-clst_32

Genes (2171): ABCA5, ABCB10, ABCB9, ABCC1, ABCC10, ABCC4, ABHD2, ABHD3, ABHD4, ABI1, ABL1, ABL2, ABR, ABRAXAS1, ABTB2, ACACA, ACACB, ACAP2, ACBD3, ACBD5, ACER2, ACER3, ACLY, ACO2, ACSL4, ACSS1, ACTN4, ACVR1B, ADAM17, ADAM9, ADAMTS6, ADAR, ADARB1, ADAT1, ADCY3, ADCY6, ADCY9, ADNP2, ADPGK, AEBP2, AFAP1, AFF1, AFF4, AFG2A, AFG3L2, AGL, AGO1, AGO2, AGPAT3, AGTPBP1, AHCTF1, AHCYL2, AHDC1, AHNAK, AKAP10, AKAP11, AKAP13, AKAP9, AKT1, ALDH1L2, ALG10, ALG12, ALMS1, ALS2, ALX4, AMBRA1, AMER1, AMOTL1, AMPD3, ANAPC1, ANGEL1, ANGPT1, ANKFY1, ANKIB1, ANKRD11, ANKRD12, ANKRD13A, ANKRD17, ANKRD26, ANKRD27, ANKRD28, ANKRD33B, ANKRD40, ANKRD42, ANKRD52, ANKS1A, ANO6, ANO8, ANTXR2, AP1AR, AP1B1, AP1G1, AP1S2, AP3B1, AP3D1, AP3M1, AP4E1, AP5M1, APAF1, APC, APOOL, APPL2, AQR, ARAP1, ARAP2, ARCN1, AREL1, ARF3, ARFGEF1, ARFGEF2, ARHGAP1, ARHGAP12, ARHGAP17, ARHGAP24, ARHGAP32, ARHGAP35, ARHGAP42, ARHGAP5, ARHGEF11, ARHGEF2, ARHGEF7, ARID1A, ARID1B, ARID2, ARID4A, ARID5B, ARIH1, ARIH2, ARK2N, ARL5B, ARL6IP5, ARMC2, ARMCX4, ARMH3, ARNT, ARPP19, ARRDC4, ARSB, ARSG, ASAH1, ASAP1, ASAP2, ASCC3, ASH1L, ASPH, ASXL1, ASXL2, ATAD2B, ATE1, ATF7, ATF7IP, ATG14, ATG2A, ATG2B, ATG9A, ATM, ATN1, ATOSA, ATOSB, ATP10A, ATP10D, ATP11A, ATP11C, ATP1A1, ATP2A2, ATP2B1, ATP2B4, ATP6V0A2, ATP6V1A, ATP8A1, ATP8B2, ATP9B, ATRN, ATRX, ATXN1, ATXN1L, ATXN2, ATXN2L, ATXN3, ATXN7, AUH, AVL9, B3GALT9, B4GALT5, B4GALT6, BACH1, BACH2, BAG4, BAHCC1, BAHD1, BAP1, BAZ1A, BAZ2A, BAZ2B, BBX, BCAS3, BCL2L13, BCL2L2, BCL9L, BCOR, BCORL1, BCR, BDP1, BEAN1, BECN1, BICRAL, BIN3, BIRC6, BLTP1, BLTP2, BLTP3A, BLTP3B, BMAL1, BMF, BMP2K, BMP8A, BMP8B, BOD1L1, BORCS5, BPNT2, BPTF, BRAF, BRD1, BRD10, BRD3, BRD4, BRPF1, BRPF3, BRWD1, BRWD3, BSCL2, BTAF1, BTBD7, BTBD9, BTN2A1, C1GALT1, C21orf91, C22orf23, C2CD2L, C2CD3, C2CD5, C5orf22, C9orf72, CA5B, CAB39, CABIN1, CALU, CAMK2G, CAMKK2, CAMSAP1, CAMTA2, CAPN2, CARMIL1, CASK, CASP8AP2, CBFA2T2, CBL, CBLB, CBX4, CCAR1, CCDC117, CCDC134, CCDC142, CCDC149, CCDC15, CCDC171, CCDC47, CCDC82, CCDC85C, CCDC88A, CCDC88C, CCDC93, CCDC9B, CCNC, CCNJ, CCNK, CCPG1, CCSAP, CCSER2, CCZ1B, CDC14A, CDC42BPB, CDH26, CDK12, CDK13, CDK17, CDK19, CDKL1, CDKL5, CDYL, CDYL2, CELF1, CEP104, CEP128, CEP135, CEP164, CEP170, CEP192, CEP250, CEP290, CEP295, CEP350, CEP57, CEP57L1, CEP68, CEP83, CEP97, CERK, CERS2, CERS6, CERT1, CFAP126, CFAP157, CFLAR, CHAMP1, CHD1, CHD2, CHD3, CHD6, CHD7, CHD8, CHD9, CHERP, CHKA, CHM, CHML, CHMP1B, CHMP3, CHORDC1, CHP1, CHPF2, CHPT1, CHSY1, CILK1, CITED2, CLASP1, CLCC1, CLEC16A, CLIC4, CLIP4, CLMN, CLSTN1, CLTC, CLTCL1, CMIP, CMTM1, CMTM4, CNNM3, CNNM4, CNOT1, CNOT4, CNST, CNTRL, COG1, COG2, COG4, COG6, COG7, COG8, COPA, COPG2, CORO1C, CPEB3, CPEB4, CPLANE1, CPLANE2, CPT1A, CPT2, CREB3L2, CREBBP, CREBRF, CRIM1, CRK, CRTAP, CRTC3, CRYBG3, CSGALNACT2, CSNK1A1, CSNK1D, CSNK1G1, CSNK2A2, CSRNP1, CTBS, CTCF, CTDSP2, CTNNB1, CTNS, CUL3, CUL9, CUX1, CWC25, CYB561A3, CYB561D1, CYB5R4, CYB5R5, CYFIP1, CYLD, CYP2R1, CYP4V2, CYP51A1, CYP7B1, CYREN, CYTH1, CYTH3, DAAM1, DACH1, DALRD3, DAPK1, DCAF1, DCAF11, DCAF12, DCAF16, DCAF5, DCAF7, DCHS1, DCK, DCP1A, DCP2, DCTN1, DCTN4, DCUN1D3, DDB1, DDHD1, DDHD2, DDX52, DELE1, DENND11, DENND1A, DENND4A, DENND4C, DENND5A, DEPTOR, DESI1, DGCR2, DGKD, DGKE, DGKQ, DGKZ, DHDDS, DHFR2, DHODH, DHX30, DHX38, DIAPH2, DICER1, DIDO1, DIMT1, DIP2A, DIP2B, DIS3, DIS3L, DIS3L2, DLAT, DLD, DLG1, DLG5, DLGAP4, DLST, DMXL1, DMXL2, DNAJA4, DNAJB14, DNAJC11, DNAJC13, DNAJC14, DNAJC16, DNAJC27, DNAJC5, DNASE1L1, DNM2, DOCK1, DOCK11, DOP1A, DOP1B, DPAGT1, DPH1, DPP8, DR1, DSTYK, DUSP3, DYM, DYNC1H1, DYNC1LI2, DYNC2H1, DYNC2I1, DYRK1A, DYRK2, DYRK3, DZIP1L, EAF1, EDA, EDC4, EDEM3, EDRF1, EEF2K, EEIG1, EEIG2, EFCAB14, EFCC1, EFHC2, EGLN1, EGR2, EGR3, EID3, EIF2AK2, EIF2AK3, EIF3A, EIF3C, EIF3L, EIF4E3, EIF4ENIF1, EIF4G3, EIF5B, ELK4, ELL, ELMO2, ELP1, EMSY, ENPP4, ENTPD1, ENTPD4, EP300, EP400, EPB41, EPB41L2, EPB41L4A, EPC1, EPG5, EPHA4, EPS15, EPS15L1, EPS8, ERC1, ERCC4, ERCC6, ERCC6L2, ERG, ERI2, ERMAP, ERN1, ERO1B, ERV3-1, ESF1, ETFDH, ETV3, EVI5, EXOC2, EXOC3, EXOC6B, EXOC7, EXOC8, EXT2, EXTL3, EYA3, F2R, FAABTP, FAM107B, FAM133B, FAM13B, FAM168A, FAM168B, FAM193A, FAM199X, FAM219B, FAM222B, FAM43A, FAM53C, FAM76B, FAM81A, FAN1, FANCM, FAR1, FAR2, FARP2, FASTKD1, FBH1, FBRS, FBRSL1, FBXL14, FBXL18, FBXL19, FBXO11, FBXO30, FBXO42, FBXO7, FBXW8, FCHSD1, FCHSD2, FEM1B, FER, FERRY3, FGD4, FHIP1B, FHIP2A, FHOD1, FKBP15, FKBP5, FKRP, FKTN, FLCN, FLII, FLNA, FMO2, FNDC3A, FNDC3B, FNIP1, FNIP2, FOXJ2, FOXJ3, FOXK1, FOXN2, FOXN3, FOXO3B, FOXO4, FOXP2, FRMD4A, FRS2, FRY, FRYL, FSBP, FUBP1, FUBP3, FXR2, FYCO1, FYRD1, G3BP2, GAB1, GAB2, GABPB2, GAK, GALC, GALNS, GALNT10, GALNT11, GAN, GAPVD1, GARRE1, GATAD2B, GBA1, GBE1, GBF1, GCC2, GCN1, GCNT2, GDAP2, GFM1, GFOD2, GGA3, GID4, GIGYF2, GK, GK5, GLCE, GLG1, GLS, GLYR1, GNA12, GNA13, GNAL, GNAQ, GNB1, GNE, GNL3L, GNPTAB, GNS, GOLGA1, GOLGA2, GOLGA3, GOLGA4, GOLGA7, GOLGB1, GOLM2, GON4L, GORASP1, GOSR1, GPAT3, GPAT4, GPATCH11, GPATCH2L, GPATCH8, GPHN, GPR107, GPRIN3, GRAMD1C, GRAMD4, GRB10, GRB2, GREB1L, GRIP1, GRK3, GSK3B, GTF2I, GTF3C1, GTPBP1, GUCY1A1, GYS1, H3-3A, H6PD, HACE1, HAPSTR1, HAUS2, HAUS3, HBP1, HCFC1, HCFC2, HCN3, HDAC4, HEATR1, HEATR5A, HEATR5B, HEATR6, HECA, HECTD3, HECTD4, HELZ, HERC1, HERC2, HGS, HGSNAT, HIF1AN, HIP1, HIPK1, HIPK2, HIPK3, HIVEP1, HIVEP2, HIVEP3, HK2, HLTF, HMG20A, HMGXB3, HMGXB4, HOOK3, HPS3, HPS4, HPS5, HPSE, HSD17B12, HSF2, HTT, HUS1, HUWE1, HYCC1, HYCC2, IARS2, IBA57, IDH3A, IDS, IFT172, IGF1R, IGF2R, IGHMBP2, IKBKB, IKZF4, IL18R1, IL1RAP, IL33R, INAFM2, INO80, INO80D, INPP4A, INPP5A, INPP5B, INPPL1, INTS2, INTS4, INVS, IP6K1, IPMK, IPO9, IPPK, IQSEC1, IRF2BPL, IRGQ, IST1, ITCH, ITGA10, ITGA9, ITGB1, ITGB8, ITPKB, ITPR1, ITPR2, ITPRID2, ITPRIP, ITPRIPL2, ITSN1, ITSN2, IVNS1ABP, JADE2, JAG1, JAK1, JAK2, JMJD1C, JMJD8, JMY, JRK, KANK1, KANSL1, KANSL1L, KANSL3, KAT5, KAT6A, KAT6B, KAT7, KATNIP, KBTBD4, KBTBD8, KCTD15, KCTD20, KDM2A, KDM3B, KDM4B, KDM4C, KDM5A, KDM5B, KDM6A, KDM6B, KDSR, KHNYN, KIAA0232, KIAA0319L, KIAA0586, KIAA0753, KIAA1549, KIAA1958, KIDINS220, KIF13A, KIF13B, KIF16B, KIF26B, KIF27, KIF3B, KIF9, KIN, KLF11, KLF12, KLF13, KLF7, KLF8, KLHDC10, KLHL11, KLHL15, KLHL18, KLHL20, KLHL21, KLHL24, KLHL29, KLHL36, KLHL42, KLHL5, KLHL8, KMT2A, KMT2B, KMT2C, KMT2D, KMT2E, KPNA1, KPNA6, KRAS, KSR1, LAMA1, LANCL1, LARP1, LARP4B, LARS1, LARS2, LATS2, LCA5, LCOR, LCORL, LHFPL2, LHX6, LIG4, LIMD1, LIN54, LIX1L, LLGL1, LMBRD2, LMLN, LMTK2, LNPEP, LONP2, LONRF1, LPCAT2, LPCAT3, LPIN1, LPIN2, LRBA, LRCH1, LRCH3, LRCH4, LRIG2, LRP8, LRRC14, LRRC58, LRRC75A, LRRC8B, LRRCC1, LRRFIP2, LRSAM1, LUZP1, LYPLA1, LYPLAL1, M6PR, MACF1, MADD, MAFG, MAFK, MAML1, MAML2, MAML3, MAN1A1, MAN1A2, MAN2A2, MAN2B2, MANBA, MAP1LC3B2, MAP2K5, MAP3K1, MAP3K20, MAP3K3, MAP3K5, MAP3K7, MAP4K2, MAP4K4, MAP7D3, MAPK1, MAPK14, MAPK1IP1L, MAPK6, MAPK7, MAPKBP1, MAPRE2, MARCHF6, MARCHF8, MARF1, MARK3, MARK4, MAST3, MAST4, MAT2A, MAU2, MAVS, MAZ, MBD1, MBD5, MBD6, MBLAC2, MBOAT7, MBTD1, MBTPS1, MCC, MCL1, MCM3AP, MCPH1, MDC1, MDN1, ME2, MECP2, MED1, MED12, MED13, MED13L, MED14, MED24, MEF2A, MEF2D, MEGF6, MEGF9, MEIS1, METAP1D, METTL21A, METTL8, MEX3B, MFAP3, MFN2, MGA, MGAT4A, MGAT5, MGRN1, MIB1, MICAL3, MICALL2, MIDEAS, MIDN, MIEF1, MIER1, MIF4GD, MIGA1, MINDY1, MINDY2, MINK1, MIS18BP1, MKLN1, MLEC, MLLT10, MLLT6, MLXIP, MMGT1, MMS19, MN1, MNMIP1, MNT, MOB1A, MOB3B, MON1B, MON2, MORC3, MOSMO, MOSPD2, MPHOSPH8, MPHOSPH9, MPPE1, MPRIP, MRE11, MRI1, MRRF, MRTFA, MSL1, MSL2, MSL3, MSRB3, MTA1, MTAP, MTCL1, MTCL2, MTF1, MTF2, MTHFR, MTM1, MTMR12, MTMR4, MTMR9, MTOR, MTR, MXI1, MYBL1, MYCBP2, MYLIP, MYNN, MYO18A, MYO5A, MYO9A, MYO9B, MYRFL, MYSM1, N4BP1, N4BP2, NAA16, NAA25, NAA40, NAAA, NAGA, NAMPT, NAPA, NATD1, NAV1, NBAS, NBEAL1, NBPF1, NBPF15, NBPF3, NBPF8, NBPF9, NCAPD3, NCBP3, NCEH1, NCKIPSD, NCOA1, NCOA2, NCOA3, NCOA6, NCOR1, NCOR2, NCR3LG1, NCSTN, NDEL1, NDOR1, NDST1, NDUFS1, NEDD1, NEDD9, NEK4, NEK6, NEK8, NEK9, NEMF, NEU3, NEURL4, NF1, NF2, NFAT5, NFATC2IP, NFATC3, NFIC, NFRKB, NFX1, NFYA, NGLY1, NGRN, NHLRC2, NHLRC3, NIN, NIPA1, NIPA2, NIPBL, NLRX1, NME6, NNT, NOD1, NOL4L, NOL8, NOMO1, NOMO2, NOP9, NOTCH1, NOTCH2, NPAT, NPC1, NPHP4, NPR3, NR2C2, NR3C1, NR4A3, NRDE2, NSD1, NSD3, NSF, NSMAF, NSUN4, NT5C2, NT5DC3, NUBP1, NUFIP2, NUMA1, NUMB, NUMBL, NUP214, NUP42, NUP98, NUS1, NXPE3, OBSCN, OGDH, OMA1, OPA1, OPA3, OPN3, ORC2, ORC3, OS9, OSBP, OSBP2, OSBPL11, OSBPL1A, OSBPL2, OSBPL3, OSBPL5, OSBPL8, OTUD3, OTUD4, OTULIN, OXNAD1, OXR1, P2RX7, PABIR2, PACS1, PACSIN2, PAFAH1B1, PAG1, PAK2, PALM2AKAP2, PAN2, PAN3, PANK3, PAPPA, PARP11, PATL1, PAX7, PBRM1, PBX2, PCBD2, PCDHGA10, PCDHGA11, PCDHGA12, PCDHGA5, PCDHGA9, PCDHGB4, PCDHGB5, PCF11, PCM1, PCNX1, PCNX3, PCNX4, PCYT1A, PDCD6IP, PDE12, PDE4D, PDE5A, PDE7A, PDE8A, PDK1, PDK3, PDP1, PDPK1, PDPR, PDS5A, PDXDC1, PDZD8, PEAK1, PELI2, PER2, PER3, PEX10, PEX26, PFAS, PFKFB2, PFKFB3, PFKP, PGBD2, PGS1, PHACTR2, PHACTR4, PHAF1, PHC3, PHF12, PHF20L1, PHF21A, PHF3, PHF8, PHIP, PHKA2, PHLPP2, PHRF1, PHTF1, PHTF2, PI15, PI4KA, PI4KB, PIAS1, PIAS3, PICALM, PIEZO1, PIEZO2, PIGA, PIGB, PIGG, PIGM, PIGO, PIGS, PIGT, PIK3C2A, PIK3C2B, PIK3C3, PIK3CA, PIK3CB, PIK3R1, PIK3R4, PIKFYVE, PIP5K1C, PISD, PITPNM1, PKD1, PKD2, PLA2G4A, PLBD2, PLCB1, PLD1, PLEC, PLEKHA2, PLEKHA3, PLEKHA5, PLEKHA8, PLEKHB2, PLEKHG2, PLEKHH2, PLEKHM1, PLEKHM3, PLXDC2, PLXNA3, PLXNC1, PMM2, PMS1, PMS2, PNN, PNPLA8, POFUT1, POFUT3, POFUT4, POGZ, POLDIP3, POLG, POLH, POLK, POLM, POLR2A, POLR2B, POLR3A, POLR3D, POLR3E, POLR3H, POM121, POM121C, POMK, POU2F1, PPARA, PPFIA1, PPFIBP1, PPIL2, PPIP5K1, PPIP5K2, PPM1F, PPM1H, PPM1L, PPP1R12B, PPP1R26, PPP1R9B, PPP2R3A, PPP2R5D, PPP2R5E, PPP3CC, PPP4R1, PPP6R1, PRAG1, PRDM10, PRDM11, PRDM16, PRDM2, PRDM4, PRKAB2, PRKAG2, PRKAR2A, PRKAR2B, PRKCE, PRKRA, PRKX, PRNP, PRORP, PROSER3, PRP4K, PRPF8, PRPH2, PRR12, PRR14L, PRRC2A, PRRC2B, PRRC2C, PRX, PSEN1, PSKH1, PSMD5, PSME3IP1, PSME4, PTAR1, PTBP3, PTCH1, PTER, PTGR3, PTPN1, PTPN12, PTPN14, PTPN2, PTPN20, PTPN23, PTPN4, PTPN9, PTPRA, PTPRE, PTPRJ, PUM1, PURA, PUS7L, PXN, PYDC1, PYGB, QRICH1, QRSL1, QSER1, R3HDM2, RAB11FIP1, RAB11FIP2, RAB27A, RAB29, RAB2B, RAB30, RAB3D, RAB3GAP2, RAB8A, RAB8B, RABEP1, RABGAP1L, RAD51D, RAD54L2, RAF1, RAI1, RALBP1, RALGAPA1, RALGAPA2, RALGPS1, RALGPS2, RANBP10, RANBP9, RAP1GAP2, RAP2A, RAP2C, RAPGEF1, RAPGEF2, RASA1, RASA2, RASAL2, RASGEF1A, RASSF3, RAVER1, RAVER2, RB1, RB1CC1, RBBP4, RBBP8, RBL2, RBM12B, RBM15, RBM25, RBM26, RBM33, RBM41, RBM43, RBMS1, RBMS2, RBPJ, RC3H1, RC3H2, RCOR1, RECK, RECQL, RELCH, RELL1, RELL2, REPS2, RERE, RESF1, REST, REV3L, REXO1, RFX1, RFX5, RFX7, RFXAP, RGP1, RIC1, RICTOR, RIF1, RIMOC1, RIPK1, RIPK2, RLIM, RMC1, RNASEL, RNF111, RNF123, RNF144A, RNF169, RNF19A, RNF213, RNF214, RNF38, RNF40, RNF41, RNF44, RNFT1, RNGTT, RNMT, ROCK1, ROCK2, RORA, RPAP1, RPAP2, RPGR, RPRD2, RPS6KA3, RPS6KA5, RPS6KC1, RPTOR, RSF1, RTF1, RTTN, RUBCN, RUFY2, RUNDC1, RUSF1, S100PBP, SACS, SAMD4B, SAMD8, SAP130, SBF1, SBF2, SBNO1, SCAF4, SCAF8, SCAI, SCAMP2, SCAPER, SCLT1, SCMH1, SCO1, SCUBE3, SDCBP, SDK2, SEC14L1, SEC16A, SEC23A, SEC24B, SEC24C, SECISBP2, SECISBP2L, SEL1L, SELENON, SEMA4A, SEPTIN11, SERAC1, SERINC5, SESN3, SESTD1, SETBP1, SETD1A, SETD1B, SETD2, SETD5, SETDB1, SETX, SF3A1, SFMBT2, SFT2D2, SFXN2, SFXN3, SH2B3, SH3BP5, SH3D19, SH3RF1, SHPRH, SIAH1, SIDT2, SIK2, SIK3, SIKE1, SIN3A, SIN3B, SIPA1L1, SIPA1L2, SIPA1L3, SKAP2, SKI, SLC11A2, SLC12A6, SLC12A9, SLC15A4, SLC16A6, SLC20A2, SLC22A23, SLC23A2, SLC24A1, SLC25A25, SLC25A30, SLC25A35, SLC25A40, SLC25A44, SLC25A46, SLC25A51, SLC26A2, SLC2A13, SLC35A5, SLC35B2, SLC35E1, SLC35E2B, SLC35E3, SLC36A1, SLC36A4, SLC37A3, SLC38A12, SLC38A9, SLC39A11, SLC41A3, SLC44A1, SLC44A5, SLC46A3, SLC49A4, SLC4A2, SLC4A7, SLC60A1, SLC66A3, SLC6A6, SLC7A1, SLC7A6, SLC7A6OS, SLC9A7, SLC9A8, SLC9D1, SLCO3A1, SLF1, SLF2, SLFN12, SLMAP, SLTM, SLX4, SLX4IP, SMAD3, SMAP1, SMARCA2, SMARCC2, SMC3, SMC6, SMCHD1, SMCR8, SMG1, SMG5, SMG6, SMG7, SMG8, SMURF1, SMYD4, SNED1, SNRK, SNRNP200, SNRNP48, SNX13, SNX18, SNX19, SNX27, SNX29, SNX30, SOCS7, SON, SORL1, SOS1, SOS2, SP2, SPART, SPAST, SPATA13, SPATA2, SPEF2, SPEN, SPG11, SPMIP4, SPRING1, SPRY2, SPRYD7, SPTAN1, SPTBN1, SPTLC2, SQSTM1, SREBF2, SREK1IP1, SRF, SRGAP1, SRGAP2, SRPRA, SRRD, SRRM1, SRRM2, SRSF8, SS18L1, SSH1, SSX2IP, ST3GAL2, ST7L, STAG1, STAM, STARD4, STAT2, STAT3, STAT5B, STIM1, STK17B, STK24, STK35, STK38L, STK4, STK40, STRADB, STRIP1, STS, STX2, STX7, STXBP5, STYX, SUCLA2, SUFU, SUMF2, SUN2, SUPT20H, SUPT6H, SUPT7L, SUSD1, SUSD6, SUZ12, SVIP, SWAP70, SYNCRIP, SYNE2, SYNJ1, SYNRG, SYTL2, SYVN1, TAB2, TAB3, TACC1, TAF1, TAF1A, TAF1D, TAF3, TAF4B, TAF6, TAF8, TANC2, TANGO6, TAOK1, TAOK2, TAOK3, TAPT1, TARBP1, TARS3, TASOR2, TBC1D14, TBC1D16, TBC1D22B, TBC1D23, TBC1D25, TBC1D2B, TBC1D32, TBC1D5, TBC1D8, TBC1D9B, TBCCD1, TBCK, TBK1, TCAF1, TCEANC2, TCERG1, TCF20, TCF4, TCF7L2, TCHP, TCP11L1, TCP11L2, TCTN3, TDRD7, TECPR1, TECPR2, TEKTIP1, TENT4A, TENT4B, TEP1, TET2, TET3, TEX2, TEX261, TFDP2, TFE3, TFIP11, TGFBR1, TGFBR2, TGFBRAP1, TGOLN2, THADA, THEM4, THOC2, THTPA, TIAM2, TIGAR, TIRAP, TLE4, TLK2, TLN1, TM9SF1, TM9SF2, TM9SF4, TMBIM4, TMCC1, TMED8, TMEM120B, TMEM127, TMEM131, TMEM144, TMEM161B, TMEM164, TMEM170A, TMEM181, TMEM184B, TMEM184C, TMEM245, TMEM248, TMEM260, TMEM268, TMEM39A, TMEM62, TMEM63B, TMEM65, TMEM94, TMF1, TMLHE, TMTC2, TNFAIP1, TNFRSF10B, TNFRSF10C, TNFSF13, TNIK, TNKS, TNPO1, TNRC18, TNRC6A, TNS3, TOGARAM1, TOM1L2, TOMM40L, TP53BP1, TP53BP2, TPCN1, TPP2, TPR, TRAF3, TRAF5, TRAF6, TRAK1, TRAK2, TRANK1, TRAPPC10, TRAPPC11, TRAPPC6B, TRAPPC8, TRAPPC9, TRERF1, TRIM14, TRIM24, TRIM25, TRIM33, TRIM35, TRIM44, TRIM56, TRIM62, TRIO, TRIP11, TRIP12, TRIQK, TRMT44, TRPM7, TRPS1, TRRAP, TSC1, TSC2, TSC22D2, TSHZ1, TSHZ3, TSTD2, TTBK2, TTC13, TTC17, TTC21B, TTC3, TTC31, TTC33, TTLL11, TTLL5, TTPAL, TTYH3, TUBGCP3, TUBGCP4, TUG1, TULP3, TUT4, TXLNG, TYK2, TYW1B, TYW5, U2SURP, UAP1, UAP1L1, UBA6, UBAP1, UBAP2, UBE2D1, UBE2G1, UBE3A, UBE3B, UBE3D, UBE4A, UBE4B, UBL3, UBN1, UBN2, UBP1, UBR1, UBR2, UBR4, UBR5, UBXN2B, UBXN7, UGGT1, UHRF2, ULK1, UNK, UNKL, UPF2, URB1, USF3, USP15, USP19, USP22, USP24, USP31, USP32, USP34, USP35, USP36, USP37, USP38, USP42, USP45, USP48, USP49, USP54, USP8, USP9X, USPL1, UTRN, UVRAG, VAC14, VAPB, VCAN, VCL, VCPIP1, VCPKMT, VGLL4, VMA21, VPS13A, VPS13B, VPS13C, VPS13D, VPS36, VPS37A, VPS39, VPS50, VPS52, VPS53, VPS8, VRK2, VTI1A, VTI1B, VWA8, WASF2, WASHC2A, WASHC2C, WASHC4, WASHC5, WDFY3, WDR11, WDR26, WDR36, WDR37, WDR44, WDR47, WDR6, WDR7, WDR81, WDTC1, WHAMM, WIPF2, WIPI1, WIZ, WNK1, WNT2B, WRN, WWC2, WWC3, WWP2, XPC, XPNPEP3, XPO4, XPO7, XRN1, XRRA1, XYLT1, YEATS2, YLPM1, YOD1, YPEL2, YTHDC2, YY1AP1, ZBED3, ZBED4, ZBTB21, ZBTB24, ZBTB26, ZBTB3, ZBTB34, ZBTB35, ZBTB38, ZBTB40, ZBTB43, ZBTB44, ZBTB46, ZBTB5, ZC3H12C, ZC3H13, ZC3H4, ZC3H6, ZC3H7A, ZC3H7B, ZC3H8, ZC3HAV1, ZC3HAV1L, ZCCHC14, ZCCHC2, ZCCHC8, ZDHHC13, ZDHHC2, ZDHHC20, ZDHHC21, ZDHHC23, ZDHHC4, ZDHHC8, ZDHHC9, ZER1, ZFAT, ZFC3H1, ZFHX3, ZFP36L2, ZFP69, ZFP69B, ZFP92, ZFX, ZFYVE1, ZFYVE16, ZFYVE21, ZFYVE26, ZHX1, ZKSCAN1, ZKSCAN3, ZKSCAN8, ZMAT3, ZMIZ1, ZMIZ2, ZMYM2, ZMYM3, ZMYND8, ZNF100, ZNF106, ZNF107, ZNF121, ZNF138, ZNF142, ZNF17, ZNF184, ZNF195, ZNF207, ZNF217, ZNF234, ZNF235, ZNF236, ZNF264, ZNF267, ZNF273, ZNF274, ZNF280B, ZNF280C, ZNF281, ZNF283, ZNF292, ZNF316, ZNF317, ZNF318, ZNF319, ZNF324, ZNF324B, ZNF326, ZNF33A, ZNF35, ZNF37A, ZNF384, ZNF407, ZNF41, ZNF417, ZNF430, ZNF431, ZNF440, ZNF443, ZNF445, ZNF45, ZNF451, ZNF462, ZNF484, ZNF490, ZNF496, ZNF512B, ZNF516, ZNF518A, ZNF525, ZNF532, ZNF543, ZNF544, ZNF550, ZNF551, ZNF552, ZNF557, ZNF558, ZNF562, ZNF565, ZNF587, ZNF587B, ZNF592, ZNF600, ZNF605, ZNF609, ZNF611, ZNF618, ZNF619, ZNF620, ZNF621, ZNF623, ZNF629, ZNF641, ZNF646, ZNF652, ZNF654, ZNF668, ZNF669, ZNF678, ZNF681, ZNF687, ZNF689, ZNF697, ZNF699, ZNF700, ZNF701, ZNF708, ZNF710, ZNF714, ZNF718, ZNF746, ZNF749, ZNF765, ZNF770, ZNF782, ZNF79, ZNF791, ZNF792, ZNF8, ZNF800, ZNF805, ZNF81, ZNF813, ZNF839, ZNF841, ZNF91, ZNF92, ZNF93, ZNFX1, ZNRF2, ZRANB1, ZRANB3, ZSCAN22, ZSCAN25, ZSCAN29, ZSWIM4, ZSWIM6, ZSWIM8, ZXDB, ZXDC, ZYG11B, ZZEF1
Column: 13062_2025_598_MOESM2_ESM.xlsx-Table_S7_cluster_genes_PanCan-clst_33

Genes (14): CD74, HLA-DMA, HLA-DMB, HLA-DOA, HLA-DPA1, HLA-DPB1, HLA-DQA1, HLA-DQA2, HLA-DQB1, HLA-DQB2, HLA-DRA, HLA-DRB1, HLA-DRB5, PLAAT4
Column: 13062_2025_598_MOESM2_ESM.xlsx-Table_S7_cluster_genes_PanCan-clst_34

Genes (6): HOXC10, HOXC11, HOXC4, HOXC6, HOXC8, HOXC9
Column: 13062_2025_598_MOESM2_ESM.xlsx-Table_S7_cluster_genes_PanCan-clst_35

Genes (8): HOXB2, HOXB3, HOXB4, HOXB5, HOXB6, HOXB7, HOXB8, HOXB9
Column: 13062_2025_598_MOESM2_ESM.xlsx-Table_S7_cluster_genes_PanCan-clst_36

Genes (212): ABI2, ADD1, AGAP1, AKT3, AKTIP, AMFR, ANKRD6, AP3S2, ARHGAP6, ARHGEF17, ATP6AP1, ATP6V1D, ATP9A, BBS12, BBS2, BDH2, BORCS7, BRF1, BTD, C2orf76, C6orf89, CAMK2D, CASP9, CC2D2A, CDC14B, CEP112, CEP126, CFDP1, CGRRF1, CHRNB1, CHST15, CLCN3, COL25A1, CRADD, CREBL2, CREM, CRISPLD1, CRY2, CSGALNACT1, CTSO, CYB5R1, CZIB, DDIT4L, DISP1, DIXDC1, DNAJB2, DNAJB9, DYNLL2, DZIP3, EDA2R, EID1, EIF1B, ENPP5, EPDR1, ETFRF1, F8, FAM120C, FAM174A, FBXL17, FBXL2, FBXO36, FBXW11, FICD, FITM2, FLYWCH1, FRMD3, FTO, GFRA1, GLT8D1, GPR137B, GUCY1B1, HDAC11, HEBP1, HERPUD1, HSPA12A, HSPA1L, IGIP, IL6ST, IMMP2L, ING4, ISCA1, ITFG1, ITM2B, IVD, KBTBD3, KCTD6, KCTD7, KIAA1191, KIAA1614, KIF3A, KLF9, KRABD3, L3MBTL4, LIMCH1, LMBRD1, LRAT, LRRC2, LTBP3, LYSMD2, MAGED2, MAP9, MKX, MOAP1, MPV17, MRFAP1, MTCH1, NBDY, NBEA, NCKAP5L, NDFIP1, NDUFA5, NEK1, NEO1, NFE2L1, NR1D1, NR3C2, OAZ2, ORAI2, PAAF1, PACS2, PARD3B, PARP3, PCDHGA2, PDE10A, PDE9A, PDK2, PIK3R3, PIP4K2B, PJA2, PLCL1, POMT2, PPP1R9A, PRDM5, PREPL, PRKACB, PRKAR1A, PRMT2, PRXL2A, PRXL2C, PTPN11, RAB11FIP3, RAB40B, REEP5, RETREG1, RIMKLA, RNF14, RPS27L, RPS6KA2, RRAGA, RTN4, RWDD2A, SAR1B, SARAF, SBDS, SCUBE2, SEMA4F, SERINC1, SGTB, SLC16A9, SLC17A5, SMAD9, SMIM14, SNX24, SPATA6, SPIRE1, ST7, SYNE1, TBC1D12, TBC1D13, TCEAL1, TCEAL4, TCTA, THAP10, THYN1, TIGD6, TK2, TM2D3, TMCC3, TMED7, TMEM17, TMEM42, TMEM59, TMX4, TRIM2, TRIM23, TSC22D1, TSPYL1, TSPYL4, TSR2, TTC8, TXNDC15, UBE2E2, USP27X, VCF2, VLDLR, VPS11, VPS35L, VWA5A, WDR91, WHRN, WWOX, ZBED8, ZBTB4, ZDBF2, ZFAND3, ZNF25, ZNF32, ZNF362, ZNF691, ZNF704, ZNF821, ZSWIM5
Column: 13062_2025_598_MOESM2_ESM.xlsx-Table_S7_cluster_genes_PanCan-clst_37

Genes (41): ACOXL, AURKC, IFTAP, PHYHD1, SLC25A42, SPACA6, TRAPPC2B, USP51, ZFP28, ZFP82, ZIK1, ZNF134, ZNF135, ZNF211, ZNF229, ZNF256, ZNF334, ZNF415, ZNF418, ZNF419, ZNF470, ZNF471, ZNF528, ZNF547, ZNF549, ZNF568, ZNF569, ZNF570, ZNF582, ZNF610, ZNF626, ZNF667, ZNF677, ZNF71, ZNF772, ZNF793, ZNF829, ZNF844, ZNF875, ZNF880, ZSCAN18
Column: 13062_2025_598_MOESM2_ESM.xlsx-Table_S7_cluster_genes_PanCan-clst_38

Genes (11): ATF3, CEBPD, DUSP1, EGR1, FOS, HBEGF, IER2, JUN, JUNB, NR4A1, ZFP36
Column: 13062_2025_598_MOESM2_ESM.xlsx-Table_S7_cluster_genes_PanCan-clst_39

Genes (366): ABCD4, ACP6, ACYP1, ADAMTS13, AGAP4, AGER, AK9, AMY2B, ANAPC4, ANKDD1A, ANKRD10, ANKS3, ANKZF1, AP4B1, APBB3, ARGLU1, ARHGAP27, ARHGAP33, ASB16, ATXN7L2, AVIL, BCLAF3, BEND5, BRICD5, BTBD19, C17orf113, C19orf18, C1orf52, C20orf96, C3orf62, CABP4, CACNA1I, CARF, CCDC125, CCDC14, CCDC146, CCDC154, CCDC159, CCDC191, CCDC57, CCDC66, CCDC78, CCNH, CCNL2, CDK10, CDK5RAP3, CENATAC, CEP43, CEP95, CES4A, CFAP298, CFAP44, CLASRP, CLEC4F, CLHC1, CLK1, CLK2, CLK3, CLK4, COMMD3, CORO6, CRAMP1, CREBZF, CRYGS, CSAD, CTC1, D2HGDH, DCAF8, DCST2, DCUN1D2, DDTL, DDX17, DDX39B, DHPS, DMTF1, DNAH11, DNASE1L2, DOC2A, DPY19L2, DRC3, DUSP28, DYNLT2, EEF1AKMT2, ELMOD3, EME2, EMID1, ENGASE, ENOSF1, EPM2AIP1, ERMARD, EVL, EXD3, EXOG, FAM111A, FAM193B, FAM216A, FAM221A, FAM24B, FCSK, FGF17, FNBP4, FRA10AC1, GIGYF1, GLI4, GNRH1, GOLGA8A, GOLGA8B, GPCPD1, GSTM2, GUCA1B, HDAC6, HEMK1, HESX1, HEXD, HEXIM2, HNRNPH1, HSF4, IDUA, IFT27, IFT80, IL11RA, ING5, INTS3, ITFG2, JMJD7-PLA2G4B, KANTR, KAT8, KCNAB3, KCTD13, KDM8, KHDC1, KHDC4, KHDRBS2, KIFC2, KIZ, KLHDC4, KRABD2, KRIT1, KRTAP5-9, KRTCAP2, L3HYPDH, LDB1, LENG8, LETMD1, LIME1, LIPT1, LMBR1L, LRRC37A3, LRRC37B, LUC7L, LUC7L2, LUC7L3, MAMDC4, MAN2C1, MAPK8IP3, MATCAP1, MC1R, MDM4, METTL3, MICAL1, MIGA2, MITD1, MORN3, MRNIP, MRPS25, MSANTD2, MTHFD2L, MTMR3, MTRF1, MYH3, MYL5, N4BP2L1, NAA80, NADSYN1, NBPF11, NBPF12, NEIL1, NEK5, NISCH, NKTR, NOL12, NPEPL1, NPHP3, NPIPA5, NPIPB15, NPIPB2, NR2C1, NRIP2, NSUN6, NXF1, OFD1, OGA, OGT, ORMDL1, OSBPL7, OSGEP, OVGP1, PABPC1L, PABPN1, PARP6, PAXBP1, PCED1A, PCGF3, PCNT, PCSK4, PDE6B, PFDN5, PHC1, PHF11, PIGL, PLA2G6, PNISR, PNPLA7, PPP1R3E, PPP6R2, PPWD1, PRPF38B, PRPF39, PRR3, PTBP2, PYROXD2, QRICH2, RABGGTB, RABL2A, RAD52, RAPGEF6, RBBP6, RBM39, RBM5, RBM6, RCOR3, REC8, RECQL5, REM2, RGL2, RHOXF1, RHPN1, RIMKLB, RNF224, RNPC3, RPAIN, RPS17, RSRP1, RWDD3, SAFB2, SATB1, SAXO4, SDR39U1, SEC31B, SELENOO, SETD4, SFI1, SGSM2, SH2B1, SLC25A29, SLC25A34, SLC2A11, SMIM8, SPATA25, SPG7, SPPL2B, SREK1, SRP19, SRSF11, SRSF12, SRSF5, STAG3, STK36, STX16, SUGP2, TAF1C, TAS2R5, TBC1D3L, TEPSIN, THBS3, THOC1, TIA1, TIGD1, TMEM107, TMEM63A, TMEM80, TNK2, TRAPPC2, TRIM13, TRIM41, TRIM52, TRIM66, TRMT10B, TRMT13, TRMT9B, TRPV1, TSEN2, TSGA10, TTC14, TTC21A, TTC32, TTLL3, TUBGCP6, U2AF1L4, UBXN11, UCN, ULK3, UPF3A, USP20, USP44, UVSSA, VAMP1, VN1R1, WBP1, WDR27, WDR59, WDR90, WFIKKN1, WSB1, YJEFN3, ZBTB25, ZCWPW1, ZDHHC11, ZGPAT, ZMAT1, ZMYM6, ZNF10, ZNF117, ZNF141, ZNF160, ZNF182, ZNF22, ZNF224, ZNF233, ZNF248, ZNF251, ZNF266, ZNF276, ZNF280D, ZNF300, ZNF333, ZNF345, ZNF354B, ZNF385C, ZNF397, ZNF433, ZNF439, ZNF44, ZNF487, ZNF493, ZNF506, ZNF514, ZNF577, ZNF589, ZNF594, ZNF692, ZNF711, ZNF736, ZNF738, ZNF76, ZNF780B, ZNF785, ZNF789, ZNF83, ZNF84, ZNF846, ZNF862, ZRANB2, ZRSR2, ZSCAN16, ZSCAN30
Column: 13062_2025_598_MOESM2_ESM.xlsx-Table_S7_cluster_genes_PanCan-clst_40

Genes (47): ABCB5, ABCD1, ALX1, BIRC7, C10orf90, CABLES1, CDH19, DCT, EN2, ENTHD1, EXTL1, FCRLA, FMN1, FOXD3, FZD9, GAPDHS, GMPR, GPR143, ITIH6, KLHL38, KRTAP19-1, LHB, MFSD12, MITF, MLANA, MMP17, MOK, MPZ, OCA2, PAEP, PARVB, PAX3, PMEL, PPT2, ROPN1, ROPN1B, SLC24A5, SLC45A2, SLC6A15, SOX10, ST3GAL4, TRIM51, TRIM63, TRPM1, TSPAN10, TYR, TYRP1
Column: 13062_2025_598_MOESM2_ESM.xlsx-Table_S7_cluster_genes_PanCan-clst_42

Genes (850): AAMDC, ABCB8, ABHD12, ABHD14A, ABHD17A, ACD, ACTR1A, ACTR1B, ADCK1, ADPRS, AIP, AKR1A1, AKR7A2, ALKBH2, ALKBH4, ALKBH7, AMDHD2, ANAPC11, ANAPC2, ANKRD54, ANTKMT, AP1S1, AP2S1, APBA3, APEH, ARF5, ARFGAP1, ARFRP1, ARL16, ARL2, ARMC5, ARMC6, ARPC1A, ARPC4, ARSA, ASPSCR1, ATG4B, ATOX1, ATP5F1B, ATP5F1D, ATP5F1E, ATP5IF1, ATP5MC1, ATP5MC3, ATP5ME, ATP5MF, ATP5MJ, ATP5MK, ATP5PD, ATP5PF, ATP5PO, ATP6V0B, ATP6V0D1, ATP6V0E1, ATP6V1F, ATRAID, AURKAIP1, B3GALT6, B3GAT3, B4GALT2, B4GALT7, BABAM1, BAD, BANF1, BAX, BBC3, BBLN, BCAP31, BCKDK, BCL7B, BCL7C, BCS1L, BLOC1S1, BNIP1, BOLA1, BORCS6, BRI3, BRMS1, BSG, BTBD2, BTBD6, BUD31, C11orf68, C19orf25, C19orf53, C19orf73, C1orf122, C1orf53, C1orf56, C6orf136, C8orf82, CACFD1, CACTIN, CAPN10, CAPNS1, CBX8, CBY1, CC2D1A, CCDC107, CCDC12, CCDC124, CCDC51, CCDC71, CCDC85B, CCNQ, CCS, CD2BP2, CD320, CD63, CD81, CDC34, CDC37, CDIPT, CDK2AP2, CDK5, CDK9, CDPF1, CENPB, CENPT, CENPX, CETN2, CHCHD1, CHCHD10, CHCHD5, CHCHD6, CHD4, CHID1, CHLSN, CHMP1A, CHMP2A, CHMP4B, CHMP6, CIAO2B, CIAO3, CISD3, CLPP, CLTA, CLTB, CNPPD1, CNPY3, COA3, COA4, COA8, COASY, COMMD1, COMMD4, COMMD5, COMMD7, COMMD9, COMT, COPE, COPRS, COPS6, COPS7A, COPS9, COQ4, COQ9, COX14, COX17, COX4I1, COX5A, COX5B, COX6A1, COX6B1, COX6C, COX7A2, COX7B, COX7C, COX8A, COXFA4, CREB3, CRELD2, CSNK1G2, CSNK2B, CTDNEP1, CTDSP1, CTU2, CUEDC2, CUTA, CXXC1, CYB561D2, CYC1, CYTH2, DAD1, DAPK3, DCTN3, DDA1, DDAH2, DDRGK1, DDX41, DDX49, DEDD2, DGCR6L, DGUOK, DHRS4, DHRS4L2, DHRS7B, DNAJC17, DNAJC30, DNAL4, DNASE2, DNPH1, DOHH, DOLK, DPCD, DPH7, DPM2, DPM3, DPP7, DRAP1, DUSP23, DYNC2I2, DYNLRB1, E4F1, EBP, ECH1, ECHS1, ECI1, ECSIT, EDF1, EEF1AKMT1, EEF2, EEF2KMT, EIF2B4, EIF3G, ELOB, ELOF1, ELP5, ELP6, EMC10, EMC6, EMC9, EMD, ENKD1, ERCC1, ERCC2, ERG28, ERI3, ERP29, ESS2, ETV2, EXOSC4, FAAP20, FAHD2A, FAM162A, FAM174C, FAM234A, FAM241B, FAM3A, FAM50A, FARS2, FARSA, FASTK, FBXL15, FBXW5, FBXW9, FDXR, FIBP, FIS1, FKBP8, FKBPL, FLOT1, FLYWCH2, FPGS, FZR1, G6PC3, GAA, GADD45GIP1, GCAT, GCDH, GET3, GFER, GHDC, GIPC1, GMPPA, GMPPB, GNB2, GNL1, GOT2, GPAA1, GPANK1, GPATCH3, GPI, GPR108, GPR137, GPS1, GPX1, GPX4, GRINA, GSS, GSTO1, GSTZ1, GTF2F1, GUK1, H2AC25, HACL2, HAGH, HDDC3, HDGFL2, HES4, HIGD2A, HIRA, HIRIP3, HMG20B, HMOX2, HPS6, HRAS, HSCB, HSD17B10, HSD17B8, HSF1, HSPBP1, IDH3B, IDH3G, IFT22, IFT43, IGSF8, INAFM1, INO80E, INPP5K, INTS11, IRF3, ISOC2, ISYNA1, ITPA, JMJD4, JOSD2, JTB, JUND, KAT2A, KEAP1, KLHDC3, KLHL17, LAMTOR1, LAMTOR2, LAMTOR4, LAMTOR5, LCMT1, LENG1, LMAN2, LMF1, LONP1, LRPAP1, LRRC47, LSM10, LSM4, LTAP1, LYPLA2, LZTR1, LZTS2, MACROD1, MAF1, MAN1B1, MANBAL, MAP1LC3A, MAP2K2, MAP2K7, MAP3K11, MAPK3, MBD3, MBLAC1, MCAT, MCRIP1, MCRIP2, MDH2, MEA1, MECR, MED11, MED16, MED9, MEPCE, METTL25B, MGMT, MGST3, MIB2, MICOS13, MIEF2, MIEN1, MIER2, MLF2, MLLT1, MLST8, MMAB, MMP24OS, MOB2, MON1A, MORN2, MOSPD3, MPDU1, MPG, MPND, MPV17L2, MRM1, MRM3, MRPL10, MRPL12, MRPL14, MRPL17, MRPL20, MRPL21, MRPL22, MRPL23, MRPL24, MRPL27, MRPL28, MRPL34, MRPL36, MRPL40, MRPL41, MRPL43, MRPL51, MRPL52, MRPL54, MRPL55, MRPL57, MRPL58, MRPS12, MRPS18B, MRPS2, MRPS21, MRPS26, MRPS33, MRPS34, MRPS7, MSRB2, MTLN, MVB12A, MVD, MVK, MYDGF, MYL6, MYL6B, MZT2A, MZT2B, NAA10, NAA38, NAA60, NAGLU, NAGPA, NAT14, NAXD, NAXE, NDUFA1, NDUFA11, NDUFA12, NDUFA2, NDUFA3, NDUFA6, NDUFA8, NDUFA9, NDUFAB1, NDUFAF3, NDUFAF8, NDUFB1, NDUFB10, NDUFB11, NDUFB2, NDUFB4, NDUFB6, NDUFB7, NDUFB8, NDUFB9, NDUFC1, NDUFS3, NDUFS5, NDUFS6, NDUFS7, NDUFS8, NDUFV1, NDUFV3, NECAB3, NEDD8, NELFB, NELFE, NENF, NFKBIB, NFKBIL1, NHP2, NICOL1, NIPSNAP1, NIT1, NME3, NME4, NMRAL1, NOP10, NOSIP, NPRL2, NR1H2, NSDHL, NSMCE1, NT5C, NT5C3B, NTHL1, NTMT1, NUBP2, NUDC, NUDT14, NUDT16L1, NUDT2, NUPR1, OAZ1, OCEL1, OGFOD3, OGFR, ORAI3, ORMDL3, OST4, OTUB1, OXLD1, P2RY11, PAF1, PAQR7, PARK7, PAXX, PCCB, PCGF1, PDAP1, PDZD11, PEBP1, PEF1, PEMT, PET100, PEX14, PEX16, PEX6, PFDN2, PFDN6, PHB1, PHKG2, PHPT1, PIAS4, PICK1, PIDD1, PIGQ, PIH1D1, PIN1, PIN4, PLEKHH3, PLEKHJ1, PMM1, PMPCA, PMVK, PNPLA4, PNPLA6, POLD2, POLDIP2, POLR2E, POLR2F, POLR2G, POLR2I, POLR2J, POLR2L, POLRMT, POMGNT1, POP5, POP7, PPAN, PPCDC, PPIB, PPP1R12C, PPP1R16A, PPP1R37, PPP1R7, PPP2R1A, PQBP1, PRADC1, PRDX2, PRDX4, PRDX5, PRKCSH, PRMT1, PRPF31, PRPF6, PRR14, PRR22, PSENEN, PSMB1, PSMB3, PSMB4, PSMB5, PSMB6, PSMC3, PSMC4, PSMC5, PSMD13, PSMD8, PSMG3, PSPN, PTDSS2, PTGES2, PTMS, PTPA, PUF60, PYCR2, PYCR3, PYM1, QPCTL, QTRT1, R3HCC1, RAB11B, RABAC1, RABEP2, RABEPK, RABL6, RAC3, RANBP3, RANGRF, RBCK1, RBM10, RBM42, RCC1L, REX1BD, REXO4, RFNG, RFXANK, RHBDD3, RHOC, RHOT2, RING1, RNASEH2C, RNF167, RNF181, RNF187, RNF25, RNF5, RNH1, ROMO1, RPL26L1, RPP25L, RPS19BP1, RUVBL2, S100A13, SART1, SAT2, SCAMP4, SCAND1, SCYL1, SDF2, SDF2L1, SDHAF1, SDHAF2, SDHC, SDSL, SEC13, SEC61A1, SEC61B, SELENOS, SELENOW, SENP3, SERF2, SERTAD1, SERTAD3, SF3B5, SGF29, SGSH, SGTA, SH3GL1, SH3GLB2, SHARPIN, SHISA5, SIL1, SIRT4, SIRT6, SLC25A1, SLC25A11, SLC25A26, SLC25A28, SLC25A39, SLC2A4RG, SLC2A8, SLC33A2, SLC38A10, SLC39A3, SLC39A7, SLC66A1, SLC66A2, SLIRP, SLX9, SMDT1, SNAPC2, SNAPC4, SNF8, SNRNP25, SNRNP35, SNRNP70, SNX17, SOD1, SPAG7, SPATA20, SPATA2L, SPHK2, SPIN2B, SRA1, SSNA1, SSR4, STK11, STK16, STK25, STOML2, STUB1, STX10, STX4, STX8, SUCLG1, SUGP1, SURF1, SURF2, SWI5, SYCE3, TACO1, TADA3, TBC1D10B, TBCB, TBL3, TECR, TELO2, TEX264, TFPT, THAP3, THAP7, THAP8, THOP1, TIGD5, TIMM10, TIMM13, TIMM17B, TIMM22, TIMM29, TIMM44, TIMM50, TIMM8B, TKFC, TLE5, TMED1, TMED9, TMEM101, TMEM115, TMEM120A, TMEM129, TMEM134, TMEM141, TMEM147, TMEM14A, TMEM14C, TMEM160, TMEM161A, TMEM177, TMEM187, TMEM203, TMEM205, TMEM208, TMEM219, TMEM222, TMEM223, TMEM256, TMEM258, TMEM259, TMEM60, TMEM9, TMUB1, TOM1, TP53I3, TPRA1, TPRG1L, TRAPPC1, TRAPPC2L, TRAPPC4, TRIP6, TRMT1, TRMT112, TRMT2A, TRMT61A, TRPT1, TRUB2, TSEN34, TSLIG3C, TSR3, TSSC4, TUFM, TUSC2, TUT1, TWF2, TXN2, TXNL4A, TXNRD2, UBALD1, UBE2I, UBE2J2, UBE2M, UBL4A, UBL5, UBL7, UBXN1, UBXN6, UCK1, UFSP1, UQCC2, UQCC3, UQCC4, UQCC5, UQCR10, UQCR11, UQCRB, UQCRC1, UQCRQ, URM1, UROD, UROS, USE1, USF2, VKORC1, VPS18, VPS25, VPS28, WASHC1, WDR13, WDR18, WDR24, WDR25, WDR45, WDR54, WDR83, XAB2, XRCC1, XTBD1, YIF1A, YJU2, YJU2B, ZBTB17, ZBTB48, ZFAND2B, ZFTRAF1, ZMAT5, ZNF205, ZNF219, ZNF358, ZNF428, ZNF444, ZNF48, ZNF513, ZNF576, ZNF653, ZNF688, ZNF768, ZNF775, ZNF784, ZNHIT1, ZNHIT2, ZNRD2, ZSWIM7
Column: 13062_2025_598_MOESM2_ESM.xlsx-Table_S7_cluster_genes_PanCan-clst_45

Paper: PMC11753169 (part 4 of 12)
